Paper: PMC5942420
Source: Rummagene, which extracts columns of genes from supplementary tables. Genes are given as human symbols even where the study used another organism, and not in the table's order.

Column: bmjopen-2017-018317.nxml--Genes
Caption: exploratory objectives will include the study of genetic polymorphisms linked to stress vulnerability (see **table 2**)  Summary of gene polymorphism analysisBDNFCOMTNPYNR3C1NR3C2FKBP5SLC6A4NPSNPSR1CRHR1DRD2OXTHMNCN1
Genes (12): COMT, BDNF, OXT, NPY, NR3C1, CRHR1, NR3C2, NPSR1, NPS, DRD2, FKBP5, SLC6A4
